Gene lists read by software from the paper's tables and supplementary files (Rummagene). Names were converted to human gene symbols, whatever the organism studied; row order is not kept.

Genes (91): NFKB1, NFE2L2, NOTCH1, STAT3, HIF1A, MCIDAS, ITGA4, MAPK9, CTCF, GSDMD, JUN, ACKR3, MAPK1, TGFB2, SIRT3, GLP1R, FGFR1, CXCR4, PRKAR2B, PRKACG, CASP1, AKT1, GSK3B, PRKAR2A, REL, ATP6AP2, PRKAR1A, HSD17B2, BAX, SP1, TNF, SOCS3, SNAI1, PTK2, MCL1, IL6, SMAD2, DPP4, CYP11A1, PRKAR1B, COL1A1, ERP29, PRKACB, CDH2, CCND1, IL1B, JAK2, BCL2, CYP19A1, BRAF, NFKBIA, CHUK, CEBPB, SQSTM1, PRKACA, ACTA2, CYP51A1, IGF2R, NFKBIE, CDH1, CYBA, MAPK10, MAPK3, SMAD3, CXCL12, SIRT1, NLRP3, F2R, MMP9, MAPK14, OPA1, ATF2, VEGFA, MT-CO2, NFKB2, NFKBIB, KEAP1, MSMO1, FOS, MAPK8, ITPR2, IKBKB, PPARGC1A, RELA, TP53, TGFB1, PIK3CA, IGF2BP2, CREB1, F2RL1, ITGB1
Column: 41538_2025_584_MOESM1_ESM.xlsx-TableS7-Table_S7_DPP-IV_targets

Genes (10): NTSR1, XIAP, TACR1, OPRK1, HLA-A, OPRD1, HMGCR, ITGA4, SRC, OPRM1
Column: 41538_2025_584_MOESM1_ESM.xlsx-TableS8-Unnamed_1

Paper: PMC12612193
